Gene lists read by software from the paper's tables and supplementary files (Rummagene). Names were converted to human gene symbols, whatever the organism studied; row order is not kept.

Genes (5): CBFA2T3, FARP1, PLEKHA1, TMEM39A, ZBTB12
Column: 13148_2015_164_MOESM2_ESM.docx-0-Gene_name
Caption: In the EPICOR sample, **2**  Supplemental Tables S1, S2, S3, and S4. Table S1. top 6 genic DMRs in EPICOR MI overall cases vs controls. Table S2A. details of the ZBTB12-DMR CpGs in EPICOR subjects. Table S2B. details of the ZBTB12-DMR CpGs in EPIC-NL subjects. Table S3A. EPIC-NL MI risk, adjusted models. Table S3B. EPICOR, adjusted models. Table S4A. EPICOR case-control differential methylation analysis: comparison of models with and without lipids adjustment. Table S4B. EPIC-NL case-control differential methylation analysis: comparison of models with and without lipids, batch, and WBCs adjustments. (DOCX 55 kb)

Paper: PMC4690365
